Source: Rummagene, which extracts columns of genes from supplementary tables. Genes are given as human symbols even where the study used another organism, and not in the table's order.

Genes (24): G3BP1 MBD2 GOLGA2 RPS10 MAP3K5 MBP BCL6 NR0B2 CTDP1 PDCD4 HOXA9 AR SUPT5H FGF2 FEN1 E2F1 POLR2A GLI1 MYCN SREBF1 KLF4 RUVBL1 RAF1 EGFR
Column: main.nxml--Substrate
Caption: of PRMT5 indicate that arginine methylation can occur without having glycine next to it (**Table 1**)  Substrate methylation by PRMT5MBPSmD1, SmD3, SmBH3R8H3R2H4/H2AR3p53FEN1EGFRCRAFSHPE2F1p65EBNA1, EBNA2KLF4POLR2AARRUVBL1BCL6SPT5FCP1MBD2KAP1MYCNCF I m68FGF-223RPS10G3BP1ASK1PDCD4srGAPsPDGFRαHOXA9GM130Piwi proteinsRad9TDHSREBP1GLI1

Paper: PMC6997592
